Paper: PMC4579134
Gene lists read by software from the paper's tables and supplementary files (Rummagene). Names were converted to human gene symbols, whatever the organism studied; row order is not kept.

Column: pgen.1005539.s009.docx-0-Protein_Name
Caption: the regions upstream and downstream of the BS are conserved between yeast and human (**S1 Table**)  Human and yeast SF3a/SF3b proteins.(DOCX)  Click here for additional data file
Genes (7): SNRPB2 SF3B1 PHF5A SF3B2 SF3B4 SF3B5 SNRPA1
